Paper: PMC11272452
Source: Rummagene, which extracts columns of genes from supplementary tables. Genes are given as human symbols even where the study used another organism, and not in the table's order.

Column: fimmu-15-1409945.nxml-Table_1-Gene_Symbol
Genes (8): SAMD11, CDK14, CRISPLD1, PLXNB1, HTR7, CD4, MYB, ZNF506

Column: Table_2.docx-0-mRNA
Genes (5): SAMD11, CRISPLD1, GAPDH, CDK14, MYB
